Gene lists read by software from the paper's tables and supplementary files (Rummagene). Names were converted to human gene symbols, whatever the organism studied; row order is not kept.

Genes (7): BRAF, CDKN2A, CTNNB1, KDR, NOTCH1, SMARCB1, TP53
Column: or-38-05-2741.nxml--Gene
Caption: All variants detected by NGS were confirmed through PCR-based Sanger sequencing. As shown in **Table II**  Mutations in the melanoma cell linesA375 and A375_B-RAFi (R)BRAFCDKN2ATP53397 and 397_B-RAFi (R)CTNNB1KDRNOTCH1624.38 and 624.38_B-RAFi (R)SMARCB1

Paper: PMC5780027
